Source: Rummagene, which extracts columns of genes from supplementary tables. Genes are given as human symbols even where the study used another organism, and not in the table's order.

Genes (19): NQO2, SEMA6A, COL15A1, PTK7, CHAD, NPPB, SEMA6B, CILP2, TXNDC5, FBLN5, COLEC11, SEMA4D, MSMP, LAG3, CST6, FAP, MYOC, LINGO1, TNFRSF11B
Column: v1.xml-Table_2-Unnamed_0

Genes (12): TNFRSF11B, COL15A1, SEMA6B, FBLN5, SEMA4D, NPPB, CILP2, TXNDC5, SEMA6A, CHAD, PTK7, LINGO1
Column: v1.xml-Table_3-Gene

Paper: PMC12981341
